Source: Rummagene, which extracts columns of genes from supplementary tables. Genes are given as human symbols even where the study used another organism, and not in the table's order.

Genes (8): DLL4, PDCD10, KRIT1, GAPDH, CCM2, HEY2, HES1, VEGFA
Column: jcmm0017-0407.nxml--Primer
Caption: as described previously [30]. Primer sequences and annealing temperature for PCR were shown in **Table 1**  Primer sequences and annealing temperatures for real-time RT-PCRCCM1Rev.CCM2CCM3DLL4Jagged1Notch1Notch4HEY2HES1VEGFVEGF-R1VEGF-R2GAPDH

Paper: PMC3823022
